Paper: PMC8421182
Source: Rummagene, which extracts columns of genes from supplementary tables. Genes are given as human symbols even where the study used another organism, and not in the table's order.

Column: 4341517.f1.docx-0-Gene_name
Caption: Table S1 is about the information of ingredients corresponding target. Table S2 is a description of overlapping genes. Table S3 is the overlapping genes degree score information. Table S4 described the combined score of interaction genes  Click here for additional data file
Genes (63): ACHE, ADRA1A, ADRA1B, ADRA1D, ADRA2B, ADRA2C, ADRB2, ALDH3A1, AR, BMPR2, CA2, CACNA1S, CALM1, CDK2, CHRM1, CHRM2, CHRM3, CHRM4, CHRM5, CRH, DRD1, DRD3, DRD5, ESR1, ESR2, F10, F2, F7, FOS, GABBR1, GJA1, GJB1, GNRH1, GNRHR, GRM1, GRM5, HTR2A, HTR2C, HTR3A, KCNH2, KCNMA1, KDR, NCOA1, NCOA2, NOS2, NOS3, OPRD1, OPRM1, PDE1C, PDE3A, PIM1, PRKACA, PRSS1, PTGS1, PTGS2, PTPN1, RXRA, RXRB, SCN5A, SLC6A2, SLC6A3, SLC6A4, VCP
